Paper: PMC7284028
Gene lists read by software from the paper's tables and supplementary files (Rummagene). Names were converted to human gene symbols, whatever the organism studied; row order is not kept.

Column: MGG3-8-e1223.nxml--Gene_name
Caption: sequencing. The primers for amplifying DNA fragments containing mutation sites are listed in Table **1**  Sequences of the primers used for gene mutations amplification and sequencingOR8U1SP110ANKUB1TAS2R3GLI3
Genes (5): ANKUB1 GLI3 OR8U1 SP110 TAS2R3
